Paper: PMC9564073
Gene lists read by software from the paper's tables and supplementary files (Rummagene). Names were converted to human gene symbols, whatever the organism studied; row order is not kept.

Column: cancers-14-04759.nxml--Unnamed_0; cancers-14-04759.nxml--Drug_Target
Caption: six drug targets were predicted to benefit EGFR WT patients in immuno-targeted combination therapies (**Table 3**)  Significant genes and potential compounds that can be used in immuno-targeted combination therapiesCDH5FCGR2BIGF1RITKJAK2KIT
Genes (6): CDH5, FCGR2B, IGF1R, ITK, JAK2, KIT
